Paper: PMC5579315
Gene lists read by software from the paper's tables and supplementary files (Rummagene). Names were converted to human gene symbols, whatever the organism studied; row order is not kept.

Column: bonejointres-06-489.nxml--Unnamed_2
Caption: fold difference in each target gene. All primers and probes used are listed in **Table I**  List of primers used in real-time polymerase chain reactionVEGFAangiopoetin1angiopoetin2RUNX2Type1 collagenosteocalcinGAPDHVEGFFGF2
Genes (5): BGLAP FGF2 GAPDH RUNX2 VEGFA
